Paper: PMC7224279
Gene lists read by software from the paper's tables and supplementary files (Rummagene). Names were converted to human gene symbols, whatever the organism studied; row order is not kept.

Column: 41598_2020_Article_64711.nxml--Host_gene_symbol
Caption: hotspot genes are often produced from different back-splicing events of one exon with several others**2**  circRNA hotspot genes in swine sperm. 12 genes harbored 5 or more exonic circRNAsDENND1BDENND1ATESK2UIMC1ARMC9CAMSAP1KDM5BPTK2RPS6KC1SPATA19SLC5A10WNK1
Genes (15): PTGES3, SUGCT, DDX39A, PPFIA1, CAMSAP1, AGBL3, WDR97, PAXIP1, ZNHIT6, PPA2, PAIP2, WDR7, WDR27, KHDRBS3, ATP6V0A2

Column: 41598_2020_Article_64711.nxml--Gene_symbol
Genes (12): TESK2, SLC5A10, WNK1, RPS6KC1, KDM5B, ARMC9, SPATA19, DENND1B, CAMSAP1, DENND1A, PTK2, UIMC1
